Paper: PMC6925238
Source: Rummagene, which extracts columns of genes from supplementary tables. Genes are given as human symbols even where the study used another organism, and not in the table's order.

Column: 41598_2019_Article_55700.nxml--Gene_Symbol; 41598_2019_Article_55700.nxml--Gene
Caption: expression was significantly upregulated in CpcPH patients compared to HF patients without PH (Table **5**)  Replication of six differentially expressed genes comparing HF subjects with CpcPH to those without PHZNF132ID1ZNF772RYR1NCBP2-AS2ID2
Genes (6): ID2 ID1 ZNF132 RYR1 NCBP2AS2 ZNF772
